Paper: PMC7268548
Source: Rummagene, which extracts columns of genes from supplementary tables. Genes are given as human symbols even where the study used another organism, and not in the table's order.

Column: sp6_supplementary_data4_ddaa041.docx-1-Gene
Caption: by at least 5 reads, respectively, (further alignment statistics are available in Supplementary Material, **Table S1**)  Click here for additional data file
Genes (9): EPOR, KRT76, CALHM3, NME8, EFCC1, RAB26, SP6, PCK2, PLEKHM1

Column: sp6_supplementary_data4_ddaa041.docx-3-Gene
Caption: by at least 5 reads, respectively, (further alignment statistics are available in Supplementary Material, **Table S1**)  Click here for additional data file
Genes (10): SIGLEC11, RAB26, EFCC1, PLEKHM1, SP6, PCK2, NME8, KRT76, EPOR, CALHM3

Column: sp6_supplementary_data4_ddaa041.docx-5-Protein
Caption: by at least 5 reads, respectively, (further alignment statistics are available in Supplementary Material, **Table S1**)  Click here for additional data file
Genes (5): SP1, SP2, SP8, SP3, SP4

Column: sp6_supplementary_data4_ddaa041.docx-6-Gene
Caption: by at least 5 reads, respectively, (further alignment statistics are available in Supplementary Material, **Table S1**)  Click here for additional data file
Genes (9): NKX2-1, AMBN, PCM1, OSR2, FST, ROCK1, SP6, SACK1H, CA3
